Source: Rummagene, which extracts columns of genes from supplementary tables. Genes are given as human symbols even where the study used another organism, and not in the table's order.

Genes (35): PER1, GADD45A, TGFB1, TGFBR2, MAP3K2, DUSP4, DUSP10, MAP2K3, NFKB2, DUSP5, FLNC, MEF2C, RPS6KA3, KIT, NPAS2, CRY1, NKX3-1, NFKB1, TNFRSF1A, NR4A1, DDIT3, BHLHE40, PER2, EGLN3, TGFB2, MYC, PGF, RUNX1T1, RARA, DUSP14, FOS, DUSP6, TAOK3, RELB, PDGFRA
Column: 428_2014_1602_MOESM5_ESM.xlsx-Sheet1-Supplementary_Table_S4
Caption: × 10−9, focal adhesion, transforming growth factor beta (TGFB), and cytokine–cytokine interactions (Supplementary Table **4**)  (XLSX 16 kb)

Genes (34): RPS6KA3, DDIT3, TNFRSF1A, RUNX1T1, FLNC, GADD45A, NPAS2, DUSP5, NR4A1, EGLN3, RELB, FOS, DUSP4, NFKB2, NFKB1, TGFBR2, PDGFRA, MAP2K3, DUSP10, CRY1, PER1, NKX3-1, TAOK3, TGFB2, PGF, RARA, KIT, BHLHE40, TGFB1, MYC, DUSP6, MEF2C, MAP3K2, PER2
Column: 428_2014_1602_MOESM5_ESM.xlsx-Sheet1-Unnamed_3
Caption: × 10−9, focal adhesion, transforming growth factor beta (TGFB), and cytokine–cytokine interactions (Supplementary Table **4**)  (XLSX 16 kb)

Genes (583): SYT5, RARG, PLEKHG2, SPRY4, MID1, IFITM10, HEG1, TFPI2, SFMBT1, ADRA2A, RIMS3, SMC5, NR2F1, SERPINE2, PDP1, DEFB134, TCEANC2, FOXD1, ZDHHC23, FBLIM1, MAP3K1, GEM, RAI1, ID1, ARID3A, EGR1, UAP1, REST, HSPB8, FREM1, GREM2, XKR5, WEE1, TFEB, BCL11A, KCNMB4, DUSP8, PKP2, PROX1, KCNH1, ZFPM1, KRTAP5-4, ZBTB1, FNDC3A, CELF3, RUNX1T1, KLF13, SLC5A3, SLITRK6, SRF, PGBD5, TPM2, ABCA12, TAGLN3, EFR3A, ECEL1, LAYN, TAOK3, AKAP6, KHK, NEUROG2, VMA22, TLE3, B4GALT6, ARK2C, KCTD15, LURAP1L, LRRC8C, NEDD4, SGK1, MSRB3, KLF6, FAM117A, CNKSR3, SYN2, CCNG2, BDKRB1, NEXN, CCL2, FLRT1, GNG5, TJP2, SIX3, FHL2, FMN1, ORAI3, SNAI2, PFKFB4, CDH11, TIMP3, BTN3A1, FAM131A, RGS2, GOLPH3L, TIPE1, GNPNAT1, RGCC, IL13RA1, STIM2, HOMER1, ARHGDIB, SLC25A19, PLAT, MARCHF9, ESRRG, LRCH1, KBTBD2, KAT2B, ANKEF1, ID3, CCNE2, PDLIM7, LIMA1, ZFP14, ASCL1, DENND2C, PXMP4, SLC35G1, RPS6KA5, GBX2, CBFB, CXXC5, BDKRB2, CLK3, LGI1, MAN2A1, RAB27B, ELL2, SH2B3, TRIM16, SLC25A30, PLAUR, ST6GAL2, CAVIN1, MFSD2A, TPM1, IER2, CENPN, CRISPLD1, MERTK, ADAM19, CLIP4, ATP1B2, LHX9, SNX30, ZNF230, SLC12A2, RAB3A, CBL, DDIT4, ACTG2, NR4A3, CASTOR1, KIF20A, KLHL42, PLK2, DDHD1, HIVEP3, MTHFR, ZNF169, FAM13A, PPP2R1B, GSE1, TIFA, SHROOM3, UBALD1, ZMAT5, MEIS1, SYT14, TACC1, KDM7A, PLXNA2, YPEL1, ISLR2, NIPAL4, ACTA2, SHROOM1, STK38L, SRSF12, TRIB1, MAP3K2, BAMBI, DBP, TBX20, RHEBL1, SIK2, MCL1, ENC1, AKAP5, HIVEP2, CCND1, EXPH5, STRA6, SERPINB8, KLF11, TNFRSF12A, HBEGF, ZSCAN30, PDE7B, TMEM186, PCGF1, SERTAD1, TRAF3IP3, CCNA1, TNFRSF1A, CHRNA9, RASA2, LMO4, LRRC4, HBP1, TSLP, LBH, TMEM169, RORB, MITF, CCN1, RNF182, HDDC3, IFNL2, RFTN1, MTUS1, WDR1, NCR3LG1, BAHD1, MSX2, LEF1, HLX, TAFA5, PPP1R16B, LFNG, TFB1M, GUCY1A1, ERF, SETX, CDRT4, FYCO1, SLC6A2, TTC9C, HECTD2, TNFRSF21, CLCN5, LMO3, MYO1E, SKIL, FILIP1L, CBARP, RHOF, CDC42EP4, CAMK2N1, ID2, PCDH10, KCNH8, EXT1, PLPP4, CREBRF, PRNP, POLL, AQP1, CORO1C, LRP12, SYNJ2, IFIT1, SLC7A5, CLCF1, ZSWIM6, DEDD2, PFKFB3, SCG2, EPHA2, RNF24, FAM221A, RAB33A, GATA4, SLC44A3, RNF19A, MINDY1, RCOR1, SLC16A14, LYST, ZNF774, GPR3, EPOR, VCL, FGFR2, CMKLR1, TENT5A, ELAVL4, ST8SIA4, ST3GAL1, KLF15, KCNJ8, RASSF8, EPHB3, SLK, NKX3-1, REEP3, PTHLH, CYP7B1, TRIB2, CARNMT1, C2orf15, SPSB1, FGFR3, CHST10, TIPIN, GPR137C, NUDCD2, AP1S3, RPS6KA3, BMPR2, IRF2, POPDC2, RHOB, GLCCI1, SPIN4, MYC, SH3TC1, IRS2, GBP2, PDLIM4, ETS2, CD200, SLAIN1, BMP7, RALGDS, DCLK3, CDH7, NIPAL1, PCDHAC1, PHOX2B, PTPN3, CTH, TMEM87B, FOSL2, TPBG, RSU1, ZNF367, SERTAD4, PTPRE, NPAS4, CDC25C, ERRFI1, VLDLR, SUOX, TRIL, DUSP5, LHFPL2, DAPK3, SLC7A1, MYADM, FAM222A, TCF7, ITGB8, ABCG1, METRNL, KDM6A, ZBTB8A, CD274, ZYX, NPAS2, S100A16, CBX4, CRISPLD2, MAOB, PPP2R5A, RDH10, DDR1, ADAMTS4, CDK17, SEH1L, ITPKB, DOT1L, UBXN8, CHST8, ZNF738, KIF26A, TUFT1, ELOVL4, PI15, FHIP1A, ARHGEF10, KLHDC8A, PHLPP2, RILPL2, PKNOX1, PDGFRL, EDEM1, EEPD1, CNN2, SLC30A1, SSX2IP, ARHGEF40, MIER3, NDEL1, TBX3, FERMT2, MTRFR, FGD4, PTGS2, PTCD1, SMAD7, BCL2, MLLT3, SV2C, PAQR9, THAP3, H2AC25, AUNIP, BACH2, VIPAS39, RGS17, PTPN21, CASP3, GADD45A, BEND4, EGR3, ZNF93, PDGFRA, RGS16, SLC2A12, ADAMTS1, KCNH2, GPR137B, TRAF5, IL27RA, OSBPL6, LONRF2, FLVCR1, SGMS2, NANOS1, MLNR, FAM174B, NKX2-5, GFPT2, EGR2, SPRY1, VGF, MAFB, HES1, SPRED1, LCOR, BTN3A2, ITGAV, IDI1, PRKCD, BDH1, FLRT3, OSGIN2, ANKRD29, ZNF100, OLFM2, GAREM1, EIF2AK3, DNAJB5, SHOX2, GFRA2, PCDH20, TLCD3A, CSRP1, FBXO36, INSM2, PSRC1, DGKH, BAIAP2, ACTR3, TXNIP, SNED1, KLHL24, HSPA1A, RBM12, CNN1, THAP2, AMER1, UHMK1, GPR85, AQP3, SPOPL, GREM1, LAMA4, HR, ELF1, ZSCAN16, SOSTDC1, FAT4, NRN1, ZNF425, MYT1, GPR37, FLT1, DRGX, PDZRN3, SH3PXD2A, FZD7, CHSY1, SLC18A3, LIFR, PMEPA1, TBX2, TGFB1I1, BTG3, FHL3, RARB, MAP2K6, APLNR, CYTH1, SPTSSB, PPM1K, SGSH, RGS4, ATP2B1, CREB5, EBF3, TLE1, PPP2CB, SLCO4C1, NAB2, SAMD4A, RBM24, NAB1, ACP3, TGFBR2, RPUSD3, MAPK6, MB21D2, PARP11, NRCAM, EFNA4, MAMLD1, DUSP10, HGF, MID1IP1, SLC41A2, SOX2, OGA, PTPRR, RNFT1, SPHK2, LETM2, EXOC6, SEL1L3, ID4, ZBTB2, ZNF275, MXD4, HRH1, YPEL2, RELB, ISLR, RD3, NPHP3, MYH9, PALMD, HOMEZ, ANO3, GDPD1, SMAD6, PSEN2, VAV2, CDCA8, NEFM, LMNTD1, CAMK1G, GPR162, CSRNP1, DUSP26, HINFP, SAMD11, DPY19L1, VASN, ARC, SLC35D3, DUSP4, PXDC1, GPR68, NR4A1, HIPK3, PDLIM3, FAM131B, RCOR2, DKK2, TRERF1, OCLN, WWC3
Column: 428_2014_1602_MOESM4_ESM.xlsx-SHSY5YnpsvsSHSY5Yctrl_txt-Unnamed_5
Caption: cells, which overexpress NPSR1-A, to study downstream targets of the NPS-NPSR1 signaling pathway by HGU1**3**  (XLSX 70 kb)

Genes (712): ST6GALNAC5, PRNP, B3GALT5, PPP1R15B, RNF24, SESN1, LRRC8C, BMP2K, HERPUD1, KCTD13, MXD1, MFSD2A, NAB1, PDGFRA, NHS, GPER1, GPR22, SCG2, SUOX, ZNF804A, REXO2, ZC3H6, PDLIM4, TP53INP2, PGF, ZNF618, KLF5, YRDC, DNAJB9, MAP3K5, VEGFD, ARRDC3, RGS16, NOCT, SYT17, SLC6A2, SIK2, AHI1, HAND1, GPRIN3, XKRX, BDKRB2, CDKN1A, UGT2B17, ELL2, DUSP6, EDEM1, RAPGEF6, ARL5B, E2F5, SHROOM3, PER2, CXADR, PCGF5, TRIB1, S100A16, PALMD, FMN1, CLCF1, SLC18A2, PEG10, RDH10, ENTPD7, CAMK1G, HS3ST3A1, PIP4K2A, HSPB7, LRRC20, MANF, CENPA, MAN1A1, NEK2, PFN4, JOSD1, HSPB8, IFIT1, KRT80, TMEM87B, SLC5A3, EBF3, PCDH10, RND3, ZNF608, OR1J4, STK40, EFNB2, ZNF792, CARNMT1, DIXDC1, BCL2L11, PLAT, MTUS1, TNFRSF21, FAM131B, TRERF1, SERPINB8, NFKB1, STEAP1B, SOX4, NDEL1, TRIM68, PMAIP1, BMAL2, ASCL1, TRMT1L, CPEB4, PLN, VIP, DIS3L, LYSMD3, DUSP5, UGDH, PSRC1, ISL1, CBFA2T2, RELB, GNG11, NFIL3, GBX2, MCC, SERTAD1, SLIT2, PIM2, ATP2B1, KDM7A, TJP2, VGF, TDG, CAVIN1, ARID5B, KLF10, APBB2, GDF15, PTHLH, PDP1, CREB3L2, KDM4D, GFRA3, CDH20, ARC, RNFT1, PGBD5, NPY2R, SCML1, SEMA6D, SYT14, TGFB1, NID1, NPY, MED20, LGI1, PIK3C2B, NR2F2, TRMT10C, MAMDC2, DNAJB11, NEFL, CREM, PDLIM3, PAPPA, TROAP, EDNRA, NRG1, BTN3A1, HYOU1, PSEN2, HTR7, KIAA0825, ATXN7L1, EFNB1, CYP51A1, ZFP30, LONRF2, CABYR, RRP15, PDE10A, ZKSCAN3, LYPD6, MTCL1, PYGO1, EGLN3, DOCK11, GAREM1, HMMR, AGO2, LYST, CD274, ANKEF1, KCNK9, MAP2K6, TMEM204, TK2, BOC, MBNL2, ARHGAP18, DUSP4, NAB2, AKAP6, ATP1B1, TNC, SMAD6, FHL3, ATOH8, SAMD9L, STARD4, SH2D3C, TTK, CKAP2L, SEPSECS, EGR2, TNS3, DDIT4, THNSL1, STAC2, SDF2L1, SNX25, CYSLTR2, ITPRID2, DET1, GAB2, HIVEP2, CDK17, CHAC1, LRIG1, GLCE, ANO3, STC2, SV2C, BAIAP2, AQP3, PLEKHA6, FAT1, SHC4, LHX9, RUNX1T1, CLIP4, DNAJC3, SLC7A1, SACS, SEL1L, CITED2, MLLT3, MID1, COQ10B, CNOT6L, BORA, MOXD1, NDNF, PTPRN, P3H2, IL11, ADAM17, ADAMTS5, TMEM169, N4BP2, TP53INP1, ADAMTS3, H1-6, LIX1, HYCC2, OSGEPL1, IGFBP3, TAF13, DIAPH1, SH2B3, BDKRB1, TNFRSF12A, SLC35G2, FAM174A, RORB, DLC1, NPAS4, PLLP, SLC40A1, GRK5, SLC39A14, RORA, MTNR1A, PTPRE, SPATA2L, PLCL1, PLD6, GEM, DHCR24, NEDD9, ADCYAP1R1, TFRC, PRXL2C, OLFM2, NR4A2, TP53I3, GRAMD4, JPH1, PTPRB, CALHM5, SLC25A19, LATS2, SYNJ2, CHST15, SH3TC1, BMF, ECEL1, OTUD4, PDE7B, SLK, EIF1B, TRAF4, CCL2, SGK1, PAIP2B, PTP4A1, ABHD5, PHOX2B, TCEANC2, HGF, SOWAHC, BCL11A, MYC, SLC10A4, ZSWIM6, FAM185A, PRELID3B, RRAGD, ERRFI1, TRIM45, TAC1, FOS, ZMYM3, ITPKB, TENT5A, DIPK1A, SLC7A5, DCLK3, TCEANC, PLPP3, ERN1, KIT, PHLDA1, SNX9, RARA, LRRC8B, ERO1B, EHD3, FNDC3A, REP15, PDE3A, SAMD4A, SLC2A4, SOCS6, ATP13A3, HS3ST2, LMNA, EMB, EXT1, HS3ST3B1, PTGS2, PXMP4, PARG, PDK4, MCL1, NR4A3, PLXNA2, CNIH3, MYCT1, RNF138, LMO3, MAST4, PRPH, ARHGAP28, PPFIBP1, ITGA3, KLF6, CHGB, EEA1, LONRF1, SYNPO, DLX2, SPHK1, CORO6, SERPINE2, LBH, UTRN, DUSP14, CHDH, KCNJ2, UAP1, CALCRL, ACSL3, NRP1, PPP1R15A, RPS6KA3, RGMB, HEBP1, TXNIP, MB21D2, HMGCR, RASSF8, RGS2, REL, PI15, STX3, SH3RF1, WDR44, MAMLD1, CDON, CBFB, LAMP5, NCOA7, NDRG1, TMEM41B, STAMBPL1, NIPAL1, CDC42EP3, ZFP36L2, FOSL2, HTR3B, RAPGEF5, ADAMTS1, CDCA3, FZD2, EEPD1, EPHA2, TSPAN8, SSH1, SLC25A25, ANO4, CNIH1, MYOM1, DGKH, CHST8, SLITRK6, A2M, CDC25C, GATA4, FAM131A, ATP1B3, ZFP69B, MAP2, NEFM, PTX3, ANXA1, PXDC1, HOMER1, INPP1, CEBPB, LDLR, DOT1L, PDIA4, ATP6V0A1, DACT1, CCN1, MYCN, ULBP1, SYTL5, SLC3A2, GLCCI1, XBP1, DGKB, PLAUR, ABHD4, CRY1, ABCD2, SEH1L, HAS2, STK38L, ST3GAL5, DUSP10, SOX9, KCNH1, ZFP14, GAL, SLC30A1, NR4A1, PER1, PRSS23, PPP2R1B, SPCS3, POC5, B3GALNT2, SLITRK3, GABARAPL1, GPR37, TRPA1, ZC3H12C, HMGCS1, ERI1, MAP2K3, AJUBA, HIPK3, MCCC1, ZFP36, CLCN5, TRIB2, CCNA1, RUNDC3B, TFPI2, BACH1, TNFRSF9, TNFRSF1A, PHLPP2, EVA1A, VASN, GATA2, RAB30, SIX4, HBEGF, PPARG, FRG1, MEF2C, ZMYND8, CHRNA9, SPDL1, ITGB8, IL27RA, IL13RA2, GADD45A, GUCY1A2, ARHGEF28, ISLR2, PDZRN3, JUNB, CRYBG3, GFPT2, B3GNT5, NRCAM, DNMBP, PAM, PKP2, SCN9A, FRMD6, HIVEP3, MAP6D1, LMO1, ENO3, GNAI1, SPINK5, SLCO4A1, PFKFB3, CEMIP2, BTG3, FHIP1A, CDCA8, SIK3, SALL2, DMD, MAN2A1, LRRC4, TSPYL2, SLC4A8, GPR3, TOR1B, SGMS2, JAG1, NPR1, PXN, IER3, FMN2, PBDC1, DDI2, CXCL12, SIK1, EGR3, CSRP1, IFITM10, TGFBR2, AP1S3, EGR1, PTGS1, EIF2AK3, FAXDC2, KBTBD7, STUM, ST3GAL1, BHLHE40, FILIP1L, RNF152, PMEPA1, GLS, UGCG, SERPINE1, IDI1, PDE5A, CAMK2N1, NKX3-1, CPED1, ID4, ADAM9, LMO4, ZNF233, ACP3, ZNF396, RNF149, NPAS2, EPAS1, LIF, GREM1, GGCX, CLCN4, CLIP2, EXPH5, MAP3K2, GPR137B, SPOCK1, RBM47, DSEL, UTP25, ARHGAP21, SLC18A3, PRIMA1, ITGA2, BTBD8, PAQR8, FAM167A, ABCC2, SEMA3A, EPHB3, FLT1, GNG5, SGK3, EHD4, SETX, TRIM9, ARHGEF39, SLCO2A1, NFKBIZ, APOL4, NFKB2, CSRNP1, ZNF26, ZDBF2, HSPA5, DCLK2, EME1, THBS2, FLNC, TGFB2, SNCA, CXCR4, RNF34, SNAI2, ETS2, CHORDC1, PLEKHA5, INSIG1, AKAP12, SYAP1, CRELD2, SLC22A4, SKIDA1, LIAS, SESN3, CELF3, GPSM2, CNN1, MPP4, MOSPD1, MAPK6, TAOK3, RPF2, C14orf93, KBTBD8, VCL, CDC42EP4, NCR3LG1, AURKA, SEMA3C, MEF2A, ARHGAP20, PRKAB2, CGA, NDC80, DOCK5, TSLP, POLR3G, ALCAM, ELOVL4, SLC25A30, YPEL2, FIGN, UTP3, TRIB3, ZNF480, RCOR2, MED12L, DNAJB5, GCH1, ZNF521, HMOX1, LRRC17, PIGA, SYT4, PPFIBP2, FAM107B, PELI1, STXBP5, SERTAD4, SLC7A11, ATP10D, GNPNAT1, FHL2, CSRNP3, RGCC, IGDCC3, DDIT3, IER2, VGLL4, ZYX, SERINC5, DCBLD2, ACSL4, SLC41A2, DSTYK
Column: 428_2014_1602_MOESM3_ESM.xlsx-GA1npsvsGA1ctrl_txt-Unnamed_5
Caption: Endogenous expression of NPSR1 in cultured cells is low with the exception of human Colo**2**  (XLSX 75 kb)

Paper: PMC4116602
